Paper: PMC12874733
Gene lists read by software from the paper's tables and supplementary files (Rummagene). Names were converted to human gene symbols, whatever the organism studied; row order is not kept.

Column: 12979_2026_556_MOESM1_ESM.docx-0-Biomarkers
Genes (27): CCL27, CCL5, CCL7, CXCL10, CXCL9, HGF, IFNG, IL10, IL13, IL15, IL17A, IL18, IL1RN, IL2, IL3, IL4, IL5, IL6, IL7, IL9, KITLG, LIF, LTA, MIF, TNF, TNFSF10, VEGFA

Column: 12979_2026_556_MOESM1_ESM.docx-1-Biomarkers; 12979_2026_556_MOESM1_ESM.docx-2-Biomarkers; 12979_2026_556_MOESM1_ESM.docx-3-Biomarkers; 12979_2026_556_MOESM1_ESM.docx-4-Biomarkers; 12979_2026_556_MOESM1_ESM.docx-5-Biomarkers
Genes (20): CCL2, CCL27, CCL5, CXCL10, CXCL9, HGF, IFNG, IL13, IL17A, IL18, IL1RN, IL4, IL7, IL9, KITLG, LIF, LTA, MIF, TNF, TNFSF10
